Paper: PMC9597968
Source: Rummagene, which extracts columns of genes from supplementary tables. Genes are given as human symbols even where the study used another organism, and not in the table's order.

Column: 12906_2022_3763_MOESM1_ESM.docx-0-node; 12906_2022_Article_3763.nxml--Symbol_Name
Caption: 3. The composed compound-target-pathway network consisted of 82 nodes and 229 edges which included 5**1**  Additional file 1: Table S1. The edge count of the compound-target-pathway network for the absorbed compounds of Zishen Yutai pills by orally administered in a POF mouse model. Table S2. The tabular form of PPI result. Table S3. The target degree for PPI network results. Table S4. KEGG Pathway analysis of proteins regulated by the absorbed compounds from Zishen Yutai pills in the POF treatment
Genes (56): CYP17A1 MAPK14 PGR DRD2 CHRNA4 IL6 AR F2 SLC6A4 PPARG VDR HTR1A HSD17B4 ACE IGF1R OPRK1 CITED2 PTPN11 CHRNA7 APBA3 CNR1 SSTR3 MAOA GSTT1 AKR1C3 CRHR1 DRD3 OPRM1 CYP2C19 ACVR2B ESR1 FGFR1 TNF ESR2 INSR AKR1C2 GABBR2 IGFBP2 OPRD1 HSD17B3 CHFR CCR3 HSD17B2 UGT2B7 NR3C1 SLC6A3 SRD5A1 SERPINE1 CYP19A1 SRD5A2 PCSK9 SREBF2 HTR2A ABCB1 SHBG MAOB

Column: 12906_2022_3763_MOESM1_ESM.docx-1-node1; 12906_2022_3763_MOESM1_ESM.docx-1-node2; 12906_2022_3763_MOESM1_ESM.docx-2-gene_name
Genes (47): AKR1C3 HSD17B3 PTPN11 SLC6A3 SREBF2 IGFBP2 HSD17B4 CYP19A1 HTR1A F2 AKR1C2 ABCB1 VDR SRD5A2 HSD17B2 MAPK14 MAOA SERPINE1 CITED2 NR3C1 SHBG SLC6A4 ACE PCSK9 ESR2 TNF UGT2B7 CYP2C19 CNR1 HTR2A AR DRD2 CHRNA7 PPARG IGF1R IL6 PGR FGFR1 CCR3 DRD3 CRHR1 ESR1 CYP17A1 INSR MAOB CHRNA4 SRD5A1
